Paper: PMC6773871
Source: Rummagene, which extracts columns of genes from supplementary tables. Genes are given as human symbols even where the study used another organism, and not in the table's order.

Column: fnut-06-00148.nxml--Unnamed_0
Caption: The Notch3-dependent pathway was crucial for LCSC self-renewal and in vivo tumor dissemination (see **Table 1**)  Molecules involved in the biology of LCSCs and their interaction with SIRT1MRPS5SOX2MEK1LSD1CPEB1
Genes (5): CPEB1 KDM1A MAP2K1 MRPS5 SOX2
